Paper: PMC9680666
Gene lists read by software from the paper's tables and supplementary files (Rummagene). Names were converted to human gene symbols, whatever the organism studied; row order is not kept.

Column: cmac034.nxml--Unnamed_0
Caption: **Table 1**  Means and SDs of the 10-item Japanese measure total scores for each GP and scores on items 6 and 9 (2011)GP1GP2GP3GP4GP5GP6GP7GP8GP9Total
Genes (6): CD36 GP2 GP5 GP6 GP9 GTPBP1
